Paper: PMC10258777
Gene lists read by software from the paper's tables and supplementary files (Rummagene). Names were converted to human gene symbols, whatever the organism studied; row order is not kept.

Column: 41467_2023_39270_MOESM6_ESM.xlsx-Glycoyslation_Sites-Unnamed_27
Caption: we queried the glycosites identified in our study against previously reported glycosylation sites in GlyGen**3**  Supplementary Data 3
Genes (663): FOLR2, ASPH, IFI30, CFAP74, ZIC2, FLT3LG, SRBD1, CEMIP2, APCS, LRIG2, IL21R, SENP5, IL3RA, KIAA0319L, ADGRL3, CACNA2D1, DPP7, SEL1L, SLC2A9, RELN, VTCN1, IDUA, ANPEP, HPX, VTN, MAP3K4, EEF1A1, CILP, MASP1, LGALS3BP, SFTPB, PTPRC, MICB, DCBLD2, ZCCHC2, LAMA5, MFGE8, CREG1, HYAL2, CNTN2, ATP1B1, SERPINE2, IL2RG, RRM1, UBASH3A, HLA-DPB1, CDH1, NTM, F3, NPTN, FMN2, RNASE2, SEMA4B, CD58, GALC, INSR, MUC1, HOXB5, ACTBL2, SULF1, FLT1, RAI14, CD53, CD38, PRG4, LRP6, NCAM2, DNASE2, PRB3, MRTFB, IL6R, ATP1B2, CLU, ATE1, SCPEP1, HLA-DRB1, HMCN1, COL6A1, NTN1, STAT5B, SEMA4C, HLA-DRB4, CD74, CFAP100, TGFB1, F5, TNFRSF11B, PRSS23, HLA-DRA, SCAF8, ABCA2, RBM12, GPR150, SEC31A, CADM1, NCSTN, SOD3, CLSTN2, MGAT4A, TFRC, VIPR1, CDH7, C1QA, L1CAM, PDIA2, ACTB, SERPINC1, LRRC19, TIMP1, GZMH, ABCA1, UGT1A4, HGSNAT, PCDHB14, FLVCR2, PLD4, HSPA8, ADA2, DCAF17, CD79A, B4GALT5, MFAP3, DNAJB11, COL5A1, LUM, TENM3, LIPF, CSF1, F8, ARSA, ATP5PD, SELL, TLR4, FAT4, CDH13, CD274, ITGA2, DAG1, MATN2, SERPING1, QPCT, SCARB2, CYBB, STK33, FAM151A, RGS22, ANGPTL3, C7, PDE3B, SMOC1, UNC93B1, GGH, ACP2, HLA-DQA1, GZMA, GMPPB, TMEM25, GLCE, ITGA11, SLAMF7, TTN, PLXND1, RAB5C, VNN1, ITGAX, SLIT3, PLXNB3, SEC16A, OTOF, B3GNT7, KLHL41, RNF130, ENO1, LRFN5, TMX3, TNFSF13, COLEC12, BACE2, ZFAND6, SEZ6L2, AK1, MN1, SON, SIAE, CLMP, DSC2, VASN, MANBA, CIB1, CDH2, C11orf24, GAA, CFHR3, STOM, BLTP1, FGL2, GPNMB, SLC1A1, PCDH17, IDS, MMRN2, HEXB, ALPL, ADGRG2, FCGBP, CTSV, TNFRSF11A, ARHGAP35, FGFR1, RNF13, VSIR, NTRK2, C6, CPQ, PLA2G15, CD47, CBLN4, SLAMF1, SGCB, LCP2, ADAM10, ATP1A3, UGT2A3, CD34, PSAP, TF, PLEC, PTPRK, MGAM2, BTN2A2, MYCBP2, MSLN, KIRREL1, POFUT4, F11R, ABCA3, NCOA3, PECAM1, PON1, ITIH5, DSC3, OR6C2, ITGB2, TULP4, CDH11, OSTM1, CDCP1, IFNAR1, ITGB1, CD200, CD28, KCTD3, KIT, CDH15, HECTD1, HLA-DMA, SVEP1, TRPC5, ACTL9, VSIG2, KCNN4, CLN5, DSG1, CD8B2, HSD11B1, ATP1B3, PPP1R37, TNFRSF1A, ARFGAP2, CTSH, TENM2, HSP90B1, TSPAN6, GAPDH, ICAM2, ELMO1, ITGAM, FAM43A, SSR2, TMEM248, IL6ST, NUP210, NEB, ACE, CD68, TMEM181, CA12, CD226, GOLM1, ERMAP, HLA-DQB1, LRP1, CSF1R, CTSW, ACTG2, ST8SIA4, TMEM106B, DDR2, APPL1, SI, SEMA7A, LEPR, NEGR1, KLHL29, SLIT2, ADGRL2, LRRC32, TRAPPC8, CDH6, ERO1A, APLP2, STAB1, ACAT1, ACP5, ADAM9, FGFR2, DCT, SEMA3C, NBAS, MCM3AP, HEXA, HP, KIF16B, ITIH2, RCN1, NPC2, CDC50A, TOR1B, HLA-DRB5, MMP9, FAT1, MOXD1, DOCK7, FMR1, NRP1, LAMC1, DCBLD1, HMCN2, MET, SORL1, CST7, MSR1, TM7SF3, SEMA4D, SORT1, ACTR1B, ENG, CD1E, NAGA, PTK7, ADAMTS17, M6PR, FLT4, MAN2B1, ACP3, ECE1, CTCF, OTOA, SPAG9, PEBP4, B3GALNT1, ACTC1, THEMIS, JCHAIN, ABHD12, LILRB2, FAM234A, POTEI, SFRP4, COCH, CLSTN1, VCAN, CPD, AEBP1, TLR7, CLEC2D, TNC, NID2, SERPINA1, GOLM2, DSE, PTPRG, COL5A2, ACBD3, ITGB8, UTY, EGFR, PLBD1, SGCE, DRD1, FRRS1, TXNDC15, MAN2B2, LNPEP, APOD, ITIH4, GNPTAB, MXRA5, ST6GAL1, ATP6AP1, ACTR1A, APOB, TOMM6, RPL35A, ABCA13, FUT4, FGB, SIRPG, TLR1, ABCA6, FN1, NT5E, TNFSF4, GINM1, CEACAM5, PLOD1, TPP1, ADH5, MPZL1, P2RX4, TNR, PLXNA2, LRP2, DST, RABGAP1, TTYH2, IGSF10, SLC39A8, LOX, CD36, CD79B, SPPL2B, PTGFRN, CD4, PTPRM, MAGT1, BCAM, CD180, CPM, CD22, SIGLEC8, QSOX1, CD109, ASAH1, BANK1, C3, COL1A1, BACE1, KDR, LIN54, SFTPA2, GGT1, NFASC, MEF2C, TUBGCP3, ANK3, OMD, HERC5, IL7R, FCHO2, OGN, HSPH1, OLFML3, MEP1A, TRHR, ABCC8, EFCAB14, ITGA5, GALNS, TM2D1, ABI3BP, CD82, CHL1, H6PD, ATP11C, SNX29, PCDH7, VPS13C, IGSF21, TTYH3, NPC1, PRB4, TBC1D32, TYRO3, HHLA1, XRN1, COL1A2, GNS, ERAP2, ATRN, ENTPD1, ATP6V1B2, GDE1, GLG1, MAP3K11, LIF, HS2ST1, SLC38A2, SSR1, BTD, PPT1, CPE, FCGR2A, CADM4, KNG1, CEACAM1, TPBG, ELAPOR2, ITGAV, CTSA, MAGI3, GZMB, HEG1, SCARB1, TMEM87A, TTC3, LAMP1, NAAA, BCAN, EXOC1, SYPL1, NDRG3, CD40LG, CTNS, IFNAR2, ADAM11, ZFC3H1, MELTF, FGF4, SF3B3, TRMT5, ITGA4, TMEM63A, PDGFRA, APMAP, CNGB3, IL17RA, SYNM, PADI4, HYOU1, CDC42BPB, PLXNC1, ATXN7L2, RB1, ITFG1, LRRC15, CEACAM6, SEMA5A, ITGA1, VWF, GXYLT1, ORM1, ENPP4, ITGB5, GGT7, PRCP, TNFSF8, RAB11FIP1, LRRC17, HLA-DMB, SERPINA3, CD48, SULF2, TINAGL1, MCAM, LAMA4, CDHR2, LILRA2, FAS, SEMA3B, IGF2R, CTSZ, EMC1, PTER, MMP19, CNTNAP2, MANSC1, COL12A1, EBI3, SMPDL3A, UGP2, CTSD, LRP8, FAM234B, ITGA3, PLS3, PRRC2C, ALCAM, BTLA, CACNA2D2, DISP1, PTPRJ, ARHGAP29, RNASET2, MPO, ANGPTL2, CPVL, MCOLN1, ABCA12, IGF1R, DYSF, ACTG1, ADGRF5, RPN1, TMEM62, ITM2B, NCOA6, GTSE1, TMEM87B, PIGR, PLOD2, C2, PLD3, PON2, LRP12, LY75, EPCAM, FRAS1, TLR9, CNN2, LIFR, ATP6V0A2, SPPL2A, LAMB3, LAMP2, NAPSA, EFNB1, ITGA6, RNF167, C4A, GLT1D1, TEK, PTPRB, IFNGR2, AOC3, HLA-DPA1, IL27RA, PMEL, LAMP3, TLR8, CD163, PCDHGC3, ADAM17, VCAM1, FAT2, SLC39A14, AOAH, VPS13B, SERPINF2, PIK3C2B, AHSG, CFB, A2M, H2AC4, KRT13, CLPTM1, DCHS1, LRRK2, LGMN, CHST2, COL2A1, PPT2, LIPA
